Paper: PMC4489400
Gene lists read by software from the paper's tables and supplementary files (Rummagene). Names were converted to human gene symbols, whatever the organism studied; row order is not kept.

Column: pone.0127228.s001.docx-0-Cytokine; pone.0127228.s002.docx-0-Cytokine
Caption: in the nasal polyps compared to the bronchii (MCP-1, MCP-4, TARC, IL-13 and IL-5, **S1 Table**)  Difference in Th2 cytokine concentrations in nasal polyps and bronchial biopsies.In CRSwNP patients who do not take inhalation steroids. P-values represent comparison by a paired Wilcoxon signed rank test.(DOCX)  Click here for additional data file
Genes (6): IL5, IL13, CCL2, CCL17, IL4, CCL13
